Paper: PMC11798991
Source: Rummagene, which extracts columns of genes from supplementary tables. Genes are given as human symbols even where the study used another organism, and not in the table's order.

Column: fimmu-16-1484119.nxml-Table_1-Replication_Cycle
Genes (18): NCOA7, TRIM7, SHFL, FAM111A, TRIM25, ZMPSTE24, MARCHF8, LY6E, TASOR, DDX21, ZC3HAV1, APOBEC3G, TRIM14, RABGAP1L, CH25H, DAXX, OPTN, DDX17
